Paper: PMC12142044
Gene lists read by software from the paper's tables and supplementary files (Rummagene). Names were converted to human gene symbols, whatever the organism studied; row order is not kept.

Column: DataSheet1.docx-2-Gene
Genes (5): CCR7 FOSB GAPDH MMP9 SPP1

Column: DataSheet1.docx-3-Methods
Genes (30): BTK CCL4 CCL5 CCR2 CCR7 CD2 CD27 CD48 CD52 CYBB HCK HCLS1 IKZF1 IL10RA IL1B IL2RB IL2RG INPP5D LCK LCP2 NCF1 NCF4 PIK3CG PTGS2 PTK2 PTPRC RAC2 VAV1 WAS WASL

Column: DataSheet1.docx-3-Methods_1
Genes (31): BTK CCL4 CCL5 CCR2 CCR7 CD2 CD27 CD48 CD52 CD68 CD83 CYBB HCK HCLS1 IKZF1 IL10RA IL1B IL2RB IL2RG INPP5D LCK LCP2 MCC NCF4 PIK3CG PTPRC RAC2 S1PR4 TRAF3IP3 VAV1 WAS

Column: DataSheet1.docx-3-Methods_2
Genes (30): BTK CCL4 CCL5 CCR2 CCR7 CD2 CD22 CD27 CD48 CD52 CYBB HCK HCLS1 IKZF1 IL10RA IL1B IL2RB IL2RG INPP5D LCK LCP2 NCF1 NCF4 PIK3CG PRKCB PTPRC RAC2 S1PR4 VAV1 WAS

Column: DataSheet1.docx-3-Methods_3
Genes (30): BTK CCL4 CCL5 CCR2 CCR7 CD2 CD27 CD48 CD52 CYBB FLNA HCK HCLS1 IKZF1 IL10RA IL1B IL2RB IL2RG INPP5D LCK LCP2 NCF4 PRKCB PTK2 PTPRC RAC2 S1PR4 VAV1 WAS WASL

Column: DataSheet1.docx-3-Methods_4
Genes (30): BTK CCL4 CCR2 CCR7 CD2 CD27 CD48 CD52 CYBB HCK HCLS1 IKZF1 IL10RA IL1B IL2RB IL2RG INPP5D ITGB7 LCK LCP2 NCF1 NCF4 PIK3CG PRKCB PTK2 PTPRC RAC2 VAV1 WAS WASL
